Paper: PMC9977845
Gene lists read by software from the paper's tables and supplementary files (Rummagene). Names were converted to human gene symbols, whatever the organism studied; row order is not kept.

Column: 41598_2023_Article_30587.nxml--Oligonucleotide_codename
Caption: The palindromic duplexes (further referred to as D**1**)  Examined intercalation sequence-specificity of C-1311 (Symadex), C-283 (Ledakrin/Nitracrine) and C-1748. Results for C-1305 were taken from previous studies13D1D2D3D4D5D6D7D8D9
Genes (6): CENPX, DIO3, MAB21L3, DIO2, ACKR2, UBA7
